Paper: PMC3672661
Gene lists read by software from the paper's tables and supplementary files (Rummagene). Names were converted to human gene symbols, whatever the organism studied; row order is not kept.

Column: bcr3415-S1.XLSX-Table_S20-Unnamed_3
Caption: was performed using miRNA microarrays according to a previously published method [24]. In brief, **1**  Additional file 1an Excel file of Tables S1 to S20 containing lists of differentially expressed miRNAs associated with breast cancer molecular subtypes and recurrent genetic aberrations  Click here for file
Genes (22): ANXA1, ATXN1, CDKN1B, CPEB3, CPEB4, DET1, DNMT3B, ERBB3, ESR1, ETS1, HMGA1, HMGA2, HMOX1, PPM1D, RHOB, TGFB2, TIAM1, VDR, ZEB1, ZEB2, ZFPM2, ZIC3
